Paper: PMC9568557
Source: Rummagene, which extracts columns of genes from supplementary tables. Genes are given as human symbols even where the study used another organism, and not in the table's order.

Column: 41598_2022_20162_MOESM9_ESM.docx-0-m6AlncRNA_genes
Caption: the OS with P value < 0.05, regarded as m6AlncRNA prognostic genes (Supplementary Table **3**)  Supplementary Information 9
Genes (107): ABL2, ACTR2, ADCY1, ADPRM, AGO2, AIDA, AKR1A1, ANLN, ANO6, ARHGAP8, ASAP2, ASCC3, B3GALNT2, BCL9L, CAD, CCDC12, CENPS, CEP170, CHD7, CHORDC1, CNIH1, COX7B, CYP51A1, DIAPH3, DSE, DSG2, EHD2, EIF3C, EMC1, ERC1, FAM169A, FASN, FBXL18, FBXO11, FLT3LG, FSCN1, G3BP1, GANAB, GART, GDAP1, GMFB, GNA12, HEATR1, HIGD2A, HOXA1, HSPA8, IARS2, ITGB1, KLHL36, LGALS9, LYRM9, MAP2K1, MAP4K4, MFAP3, MSANTD3-TMEFF1, MTMR4, MYO1B, NAA60, NDUFA1, NOCT, NPEPPS, OSMR, P4HA1, PANX1, PGAM1, PIEZO1, PMS2, POFUT4, POLR1B, POLR3G, POM121, PQBP1, PRRC2A, PRSS53, PSMB10, PSME2, PTPN14, RAB3GAP2, RAB4B, RASGEF1B, RBAK, RECQL, REEP3, RELL1, RGP1, RNF25, RUMY2, SEPTIN7, SKI, SLC41A1, SLC4A3, SPTBN1, SRPK2, SS18L2, SSBP3, STX4, TCP1, TGFB1, TIMM17B, TNFRSF10D, UBE2V1, UBE3C, UXT, VANGL1, YPEL3, ZC3HAV1L, ZNF281
